Source: Rummagene, which extracts columns of genes from supplementary tables. Genes are given as human symbols even where the study used another organism, and not in the table's order.

Genes (8): ARHGEF15, C3, C5, C6, MAB21L3, NDUFA2, PLEKHM1, UBA7
Column: sensors-16-02109.nxml--Sub-Array_1
Caption: elements of the virtual sub-arrays and the elements of matrix D are listed in **Table 1**  Relationships between the elements of the virtual sub-arrays and the elements of matrix DB3C3C4A1D3D5B6B8C1E3E6C6D2D6

Genes (8): ACKR2, C3, C4A, C6, DIO2, DIO3, MAB21L3, NDUFA2
Column: sensors-16-02109.nxml--Sub-Array_4

Paper: PMC5191089
